Paper: PMC11018998
Gene lists read by software from the paper's tables and supplementary files (Rummagene). Names were converted to human gene symbols, whatever the organism studied; row order is not kept.

Column: Table1.docx-0-Gene; Table1.docx-1-Gene
Genes (5): FBN2 GABBR2 KCNN3 MAP1B TPRKB
